Paper: PMC12603141 (part 2 of 3)
Gene lists read by software from the paper's tables and supplementary files (Rummagene). Names were converted to human gene symbols, whatever the organism studied; row order is not kept.

Column: 41598_2025_22937_MOESM2_ESM.xlsx-Table_S8-Unnamed_1
Genes (136): ELF3, TF, RUNX3, RFX2, HIF1A, EGR3, RARG, HOXB7, FOSB, TCF7, IRF2, SF1, PBX1, FLI1, NFKB1, BACH1, ARID5B, IRF7, NFE2L2, FOXN3, FOS, PBX4, STAT1, AHCTF1, ELK3, KLF5, SETBP1, SREBF2, HOXB4, ATF4, CERS2, IKZF1, CREB3L2, CREBL2, SMAD1, RUNX2, NFE2L3, TCF7L1, CREM, NFIL3, USF1, REST, RXRA, JUN, TAF7, HDAC2, STAT5B, UQCRB, TGIF1, ATF3, ELF4, PRDM1, NFIA, JUND, GABPB1, EP300, HSF1, HIC1, RELB, KDM5A, ZNF117, AR, EGR1, MXD3, KLF9, GATA6, SIN3A, NR1H3, CUX1, FOXP4, KLF6, RUNX1, MXI1, CEBPG, UBB, ETS1, NFATC4, ELF1, NFYB, UBTF, RFX3, PBX3, TEAD1, POLR2A, ZNF26, ZNF217, ETV5, LEF1, BHLHE40, IKZF2, KLF4, POLE3, FOXO1, MEF2C, HMGB3, MAFG, IRF8, GLIS2, NR1D1, MESP1, ZNF467, HOXB2, KLF16, ATF5, SNAI2, EGR2, PLAGL2, NR2F1, MAF, SOX13, REL, BHLHE41, RFX5, JUNB, CREB5, ZBTB7B, MYLK, NFIC, TFEB, PKNOX1, BCLAF1, PPARD, ZEB1, YY1, NR2F6, MITF, STAT2, STAT3, SREBF1, MSC, SP4, TEAD3, NR2F2, ELK1, NR1D2, SOX4

Column: 41598_2025_22937_MOESM2_ESM.xlsx-Table_S8-Unnamed_2
Genes (341): CRIP2, DRC11, RBP1, ARHGAP30, ARRDC3, MX2, KLHL23, HSPG2, INHBA, SF3B6, SLC1A3, ZMAT1, FBXO32, ATP5PF, CD48, ABCA1, UTRN, TFPI, HOXB7, MFAP2, PXDN, ITGB4, CDKN2A, IL15, EPS8L1, ATP5F1D, KRT19, ZBTB20, EDN1, APCDD1, SAP30, MMP23B, ANXA3, LAPTM4B, SECTM1, VCAM1, NEXN, GNG11, ATP5MC3, IRF7, FERMT3, IL1B, AKNA, ALDH1A1, CCL4L2, CELF2, OAS1, GBP5, ZNF331, SOCS3, RSRP1, CALD1, ATP5ME, PLCG2, SLC11A1, AKT3, ABCG1, UBE2C, ADAM12, OAS2, VPS13C, TNNT1, AKR1C3, ADAM8, OAS3, TNFAIP8, TNFRSF12A, PYCR1, SPINT1, CCL3, LTB, CCL4, MRPL57, TYROBP, GPR65, HTRA1, CXCR4, CPXM1, AGRN, MT-ND1, GPX1, NR4A3, MX1, PPP1R12B, CAPS, BCL2A1, COL5A2, IGFBP7, PLAU, THEMIS2, RAB5IF, OTULINL, NR4A2, SMIM22, FYN, CLDN4, PPP3CA, IL7R, ITGB7, COL1A2, OGN, CST3, ANGPTL2, ZFP36, RPL17, COL16A1, COL6A2, BNIP3, APBB1IP, CLU, CNN1, MAP3K12, SELENOM, SLC7A7, ACSM3, MXRA8, IGF2BP2, BGN, HCST, CD37, GRAMD1B, CLDN11, CTSB, FOS, RACK1, TACC1, PMEPA1, FAM3C, RGMA, MT-ND4L, CACHD1, NDRG2, GPRC5A, RPS6KA1, MMP2, ZDBF2, CCL5, SYNE2, ADAMTS2, FXYD3, ARIH1, VCAN, SPEG, LSM8, NKG7, CD14, PTPN4, NBPF14, C1QTNF1, TACSTD2, THBS2, PTPRC, CD302, ISLR, ABHD11, FN1, CXCL12, PTGIS, HOXB4, CORO1A, C1QTNF6, CD52, JUND, TPPP3, FXYD1, LIMD2, UQCC3, PRELID3B, NUSAP1, PCOLCE, ATP5PB, GPSM3, CD69, SELPLG, CYBA, ID3, CTSK, NR4A1, MPDZ, CMPK2, DRC9, SLC44A2, CLDN7, ITGA6, CCDC80, IFI44L, ZNF516, TNFAIP6, C19orf33, TMSB15B, CYREN, MUC16, CD53, C1S, SYTL4, RHPN1, TESC, DDX3X, EVI2B, EGR1, SLC40A1, LCN2, ELF3, DDX6, SULF1, CD248, OSBPL10, EPSTI1, ZFYVE16, BCL2, PTTG1, HMGA1, SEZ6L2, BAIAP2L1, MEF2C, CMTM8, C1R, DMD, CLMN, BASP1, EPHA2, NOL4L, UTP4, SENP7, RPS17, THBS1, MROH6, SDC1, AXIN2, C6orf132, PPIC, SRGAP2C, RAC2, AP1AR, TYMS, ERO1A, C1QA, TLE4, MYDGF, FAM78A, NOP53, PLAC9, WNT10A, COL1A1, HES1, SPRY1, CD68, FAP, BCAM, FDX2, CCN1, MTERF4, MYO1F, SACK1H, TSHZ1, ISG15, MFGE8, ATP8A1, BOP1, ATP5MG, TK1, SLC39A4, TMEM231, CERCAM, FBLN1, NAIP, NBL1, ITGA4, SOD3, LRRC1, ICAM2, MDK, UNC5B, CCDC170, LGALS3BP, SYTL3, SARAF, NFIA, DSG2, S100A4, FSTL3, CDS1, SLC38A5, FAM20A, CFB, NUP58, MT-ND6, C11orf96, C2, PERP, CTSL, ID1, NAXE, RNF125, FOSB, RGS1, MSLN, SH3BP1, AR, ESR1, CD4, MT-ND4, NID1, ATP8B2, LDLR, RTL8C, HAPSTR1, ATP5MJ, IFI27, C3, NFE2L3, LCP1, NFIB, CDC42EP5, RGS10, RBP7, NR2F1, KDELR3, CENPW, ITGB2, MYADM, SLC12A8, GABARAP, ZEB2, RBMS3, SMIM10L1, PDK4, ADGRE5, IL4I1, HK2, KIAA1671, IL2RG, DEF6, PRKCH, FCGR2A, CLDN1, MXRA5, STXBP2, CTHRC1, HOXB2, MT-ND5

Column: 41598_2025_22937_MOESM2_ESM.xlsx-Table_S9-Table_S9_Fifty-seven_genes_related_to_HGSOC_prognosis_in_the_top_1_TF-gene_interactions
Genes (57): PDGFRB, MYC, TMEM45A, TIPARP, ESD, CTSK, RBMS3, RPL23, ERGIC3, THBS2, TGFBR2, CD302, TAGLN, IGFBP4, NUAK1, CTHRC1, VCAN, TIMP3, CCL5, RAC1, MBNL2, SNRPA1, RPS23, PJA2, TFPI, FAP, ARID5B, FN1, COL5A2, PEX3, DUSP4, ADAM12, CAV1, COL1A2, TPT1, RB1, DUSP1, INHBA, IGF1, ABCA1, FGFR1, HINT2, PRDX1, ITM2B, TAP1, TESK1, CDKN3, BNIP3L, GFPT2, ITPKC, ATP5MC3, FBN1, SEMA4D, KLF10, DAB2, PTGS1, NUCB2

Column: 41598_2025_22937_MOESM2_ESM.xlsx-Table_S12-Table_S12_Prognostic_features_extracted_from_GRN_specifict_to_before_and_after_chemotherapy
Genes (5): YBX1, IRF7, ARID3A, TF, ATF5

Column: 41598_2025_22937_MOESM2_ESM.xlsx-Table_S12-Unnamed_1
Genes (235): IFIT2, ZFAT, TYMP, CMPK2, PTTG1IP, UBE2D3, TUBA1B, SP100, RNF149, PNO1, TAF13, EPSTI1, OAS1, UBE2D1, SAMD9, IFI6, ABR, NMI, IL4I1, RAC1, TNFSF10, ARF1, MTHFD2, TYROBP, CREG1, PSMB8, RNASET2, CD4, SAMD9L, IRF8, SLC2A3, TAPBP, IFNAR2, ZNF385A, MYO9B, ARF3, SLC16A3, GAPDH, ABCA1, STAT1, NME1, LIPA, MGAT1, SRA1, TSPAN13, IFIT3, LGALS9, RAB10, ERO1A, IFI44L, NAGK, IRF7, ENO1, PEA15, RHOA, METRNL, ADAM8, GAS7, LAP3, MILR1, ABHD15, TRIM14, PSMD2, ADA, TPP1, CD68, GRB2, RNF130, AZIN1, SUSD1, PLIN2, LACTB, CYBA, MX2, RIN3, TRIM69, CISD2, TRIM21, OASL, PDIA6, LSM12, OGFR, CLIC3, ATP6V1F, EIF5A, SNX8, SGPL1, DDX60L, LSP1, TAP1, IFIT1, GBP1, UCK2, LYN, SLC38A6, MACROH2A1, CTSB, GLRX, EMP3, CSTB, UBE2J1, TICAM1, EEPD1, SECTM1, SP110, HLA-DMB, PSMB9, PML, PTPRJ, IFNGR2, UBE2L3, MAPKAPK2, RENBP, SERPINB8, THEMIS2, RAN, PRDX1, WARS1, IFIH1, DRAM1, IFI44, MXI1, KARS1, RAB7A, AIF1, TMEM140, PARP12, UBE2N, CYCS, GPNMB, BCL7B, TAP2, SOAT1, SLC17A9, NRAS, PLTP, NPC2, HLA-C, RBM47, CYP27A1, VOPP1, SLC31A2, ETF1, MICOS10, ARID3A, SLC7A7, MX1, RIGI, NAA50, DNAJB11, TMEM51, ARSB, CTSL, PARP14, TTLL4, PDK1, ISG15, STAT2, TOMM5, UBE2L6, METTL1, CHCHD3, NR1H3, ANKLE2, KIAA0930, NANS, PARP9, MANF, IFI35, HERC5, PFN1, TPI1, MARCHF2, CXCL16, PRELID1, FURIN, PA2G4, OAS3, SKAP2, HDAC7, DBI, GTPBP4, NEDD4L, PSME2, LMAN2, USP18, ATP13A3, GSTO1, LAIR1, ATP6V1B2, P2RX7, FBXO6, APOL6, ACSL1, NINJ1, B2M, NT5C3A, DAZAP1, PKM, GPATCH4, CAPG, RIPK2, SPRED1, NOP16, DDX41, SHFL, MAN2B1, PATL1, OAZ1, AMPD3, FAM20C, TPST2, PIK3AP1, TRIM22, TMEM160, SLC25A19, CTSD, PELI1, RSAD2, SLC43A3, CLIP4, PLSCR1, LY96, IPMK, RRP1, GLUL, OAS2, SLC11A1, FTL, EGLN3, MYD88, SLC15A3, ADPGK, ARHGDIA, ARHGEF2

Column: 41598_2025_22937_MOESM2_ESM.xlsx-Table_S12-Unnamed_3
Genes (47): IRF7, NFE2L3, HOXB4, RREB1, TF, UQCRB, TEAD2, ZBTB33, RELB, FOSL1, STAT1, FOXO1, HLX, ZNF467, MEIS1, TGIF1, ZNF814, SOX4, YBX1, ZBTB7B, ZNF76, MYC, ZNF362, TEAD3, RARG, ESRRA, ATF4, HSF1, FOXO3, BRF2, ELK3, ATF3, KLF5, ARID5B, CEBPG, GATA6, KLF9, E2F6, XBP1, STAT2, PATZ1, MIOS, CREB3, HDAC2, ETV7, NFYB, MXD4

Column: 41598_2025_22937_MOESM2_ESM.xlsx-Table_S12-Unnamed_4
Genes (217): ESR1, MAPKAPK3, NME1, RIOK3, RPL30, IFI44, YWHAB, UXS1, PHKG2, DNAJB1, MYADM, GBP4, RBM7, GCHFR, TUBB, BHLHE40, RGL2, MAGED2, ETF1, SNAI1, CMTM3, HOXB3, COX7A2, GART, CEBPD, SAT2, RACK1, LTBP1, SNRPB, SQSTM1, SRGAP3, TAP1, TMED2, TBCD, FOXO3, GALNT10, GPR137B, RC3H2, SLC44A2, ATP6V1G1, SLC12A8, PODN, SIPA1, BTG3, PPP2R1B, ARID5B, TMT1A, FBXO46, CBR3, COQ10B, RAB3IP, NKD1, NXF1, FAM162A, TP53INP1, NDUFA13, PXK, EHD1, MTREX, CMPK2, MRPL39, ITM2C, OAZ1, SEC11C, MYLK, MDK, MX2, EPSTI1, FZD7, CSAD, IGF2BP2, NR1D1, ZNF292, RBM3, MYL9, HOXB2, UBAP2, EGFL7, TPM1, TGFBR2, FDFT1, CSRP1, FAM91A1, ADAMTS4, TBC1D14, PLD1, CCND2, RPL32, DRC11, NET1, MTCH1, RAC1, RNF11, EXOSC4, TES, TNIP1, CYRIB, RAN, NFKBIB, PTGIS, DPH3, MYL12B, ZSWIM4, BCL6, STARD10, NCOA7, MAPK6, DHRS12, DHRS3, GPRC5A, CORO1B, ANKRD65, TNNT1, DDIT3, OAS1, ZFHX3, LRRFIP1, CCN1, EDN1, ACSM3, ITPA, IRF8, RPS12, ADM, PSMB9, SNAPC3, SORT1, NDUFA7, GBP2, ANKRD13A, IER2, EHD2, SAR1A, MAP1LC3B, SLC3A2, SIGIRR, IFI44L, MYEF2, ELK3, TGM2, HSD17B8, MED26, TENT2, S1PR1, EPAS1, HLA-A, DBN1, ERRFI1, CPE, GADD45A, CITED4, RAB11FIP4, DNAJB9, STAT2, STAT1, TMEM123, HOXB7, SNX8, IFI35, NEXN, KCNK15, PLEC, ATF3, CHMP1B, IER5L, LDB2, HTATIP2, BCL7A, ZC3H12A, SLC25A39, G6PC3, ERGIC3, RALGDS, UBE3C, SPEG, CLDN1, WT1, KLF6, ZNF33A, NME4, AXIN2, CDH11, CEBPB, ANAPC7, SMTN, EPS8L2, NHSL1, PDLIM3, FKBP11, PSMB8, NR2F6, RPS14, NAGK, GEMIN7, NCK2, PPP2CB, TNS3, ARPC5L, ZC2HC1A, TSPAN13, KCNN4, LMCD1, PIM2, LAPTM4A, ATP9A, DNAAF2, SNX6, HSPB8, NCOA4, LGALS3, PRRT3, NAV1, APOL1, CLIC3, MYL11, BBC3, TMEM209

Column: 41598_2025_22937_MOESM2_ESM.xlsx-Table_S17-Table_S17_Overlapped_features_between_each_cell-type-specific_regulons_with_all_cell_types_in_each_treatment_status
Genes (183): TEF, SP2, UBTF, PLAGL2, ZNF519, GATA3, GLIS2, TAF1, KLF13, NR2C2, RUNX1, EGR3, CEBPD, AHCTF1, SREBF2, KLF4, NR2F6, NR1D2, ELF2, HOXD8, ELK4, FOXJ3, FLI1, MAFK, BCL3, NR2C1, ZNF429, BCLAF1, WT1, ZNF513, JUNB, KLF3, RUNX2, TFDP1, FOXN3, UQCRB, TEAD3, TCF4, PBX4, NFIC, HIVEP3, NR2F1, SRF, SETBP1, BDP1, STAT3, POLD2, NFYC, ZNF274, EGR1, DBP, STAT2, TF, FOXO4, JUND, ATF2, EP300, SOX17, ETS2, SNAI1, RUNX3, BACH2, CERS2, SOX12, ZNF236, MAF, ZNF529, FOS, NFIA, ZNF460, CREBL2, MSC, ZNF362, RFX1, CTCF, FOXP4, SF1, CREB5, ATF6B, REL, DEAF1, RREB1, SETDB1, ETV6, NFATC1, RFX2, TRIM28, PBX1, KLF2, E2F4, HSF2, E4F1, PATZ1, SOX4, MEF2C, FOXO1, RFX3, POLR2A, HIF1A, REST, TFEB, KLF7, EGR2, TCF12, RARG, BHLHE40, NFE2L2, FOXC1, CEBPZ, CREB1, IRF3, NR1H2, PKNOX1, HINFP, TGIF1, MXD3, RXRA, NFYA, PPARD, BCL6, POLR3A, KLF8, THAP1, SP1, HIC1, ELF3, ZNF569, FOSL2, NR2F2, ZFP1, TGIF2, ELK3, ZNF91, NRF1, MEF2D, KLF11, NFYB, CREM, SOX13, ETS1, GTF2B, CUX1, ZNF814, NFATC2, SIN3A, IKZF2, ZNF384, ZNF358, TEAD1, TCF7, MXI1, STAT5B, SP4, AR, KLF5, HLX, ZNF571, ZNF211, MAFF, RFX5, FOSB, GMEB2, SMAD1, ZNF281, KLF16, TBP, SMARCC2, ZNF182, ZEB1, KDM5A, SNAI2, NR1D1, ZBTB7A, ETV7, CHD2, ATF6, IRF9, RARA, SMC3, ATF1, JUN, GABPA, TCF7L1

Column: 41598_2025_22937_MOESM2_ESM.xlsx-Table_S17-Unnamed_1
Genes (1680): SCPEP1, MPC1, GSK3B, EIF4A3, CLIP4, MMS22L, PSPH, ITGA1, NNT, TXLNG, TAPT1, RPP25L, MPDZ, SH3BP5, MED13L, CDK11A, ZFHX3, PMEPA1, CCDC85C, SAT1, TBC1D22A, CD200, HK1, DMTN, TRIM28, ZNF160, SETX, LTBP3, MACIR, HLA-DMA, MT-ND6, DBR1, LAIR1, DLC1, CLDN11, GRK6, RBPMS, AHNAK, CSRNP1, KBTBD7, CBX5, PODN, CORO1C, MAP3K2, SMAGP, MGAT4B, PIAS4, COL4A1, NR2F1, FDFT1, ADIRF, TYMP, LDLRAD4, HNRNPA0, SAT2, SERPINE2, SOD2, MGAT1, FMNL2, EGR2, SNRPB, NCOA7, SHMT2, PRKAA1, APOE, ZNF703, SPAG9, STARD10, ESR1, ZNF33B, ZNF274, PARP8, MTX3, PHGDH, BLOC1S6, ANP32B, RAB21, PPP6R3, GGH, IRF2BP2, ETS2, ANP32E, AACS, APLP2, TESC, SPRY1, S1PR1, DCUN1D3, LRP5, TMEM45A, PNRC1, TWF1, CNOT9, PPP1R18, EHD4, LPIN3, SMC4, ZNF248, EEF1B2, CCL5, CHD6, IVNS1ABP, BRD9, WDR6, EFHD2, TUBGCP4, BRD10, C2CD2, MXD1, NHSL1, HVCN1, ATP11C, FOS, TBC1D1, CELF2, MECP2, ESD, GASK1B, PKP2, ACSS1, SPHK1, ITPRIP, TBL1XR1, ANKRD44, OTUD1, CLCN7, UTP4, KLHL21, WASF2, CLSTN1, CEBPB, MIA3, CDKN1B, TFPI, RCC2, RBM25, SDCBP, DPYSL2, MBNL1, IGF1, ZBTB25, ZNF582, MYLK, ATP1B1, TTYH3, TENT5A, SNX2, TTC28, RNF125, ZNF710, TIGD7, SCML1, YPEL5, ZNF655, TRIP10, CTTNBP2, MGST2, PRICKLE1, MAFK, ABHD17A, EAF2, PAAF1, PRP4K, ARPC3, C8orf58, SNTB2, FGF18, DNAAF2, MCL1, ATRN, UBE2D3, ATP2B1, UNC5B, ZBTB20, FLT3LG, MT-ND4L, IKZF4, DDOST, PRX, MAP3K6, TFDP2, RBMS1, LSM1, CLIC3, NAGK, SRGAP2C, ZFP30, SEMA4A, KIF21A, ZFYVE21, PFKFB3, TMEM9, CIRBP, SOCS1, SUMO3, PKD2, LMNA, RND3, TPRKB, MYCBP2, FADS2, IP6K2, TXNIP, RAE1, WBP1L, STAT1, IFNGR1, GCLM, MCUB, UGDH, NOL4L, SC5D, MSN, STK36, HNRNPF, AXL, FYN, CCL4L2, PCMTD1, STAM, SMIM22, CTSH, PRDM1, PPP2R2A, UTRN, SH3RF1, HES4, RNF145, MMP19, SNRNP48, LHFPL2, SKP1, NRM, FBXO5, ACADS, CLIC2, UBE2T, CDC42SE1, STX17, OSBPL10, MSRA, AKAP12, KLF4, B3GALNT2, MR1, MT-ND4, RHOQ, RBMS3, KLHL23, PDE4D, PDGFRL, RALA, EIF1, CAV2, CRIM1, CRKL, TET1, GALNT10, PPP1R10, AFAP1L2, TPM1, ZNF407, PAQR8, INHBA, DMXL1, AFF1, ATF3, HSPE1, SLC35A3, ELK3, SLAIN2, HMGB2, MXI1, SRGAP3, RPL10A, RPL35, FAM13A, PSMB9, FUNDC1, PIK3IP1, ADAMTSL4, CMC2, LGALS1, CITED4, EGFL7, TSPYL2, TRABD2A, MT-CO2, KANSL3, MMP14, TESK1, MAGED2, GATA3, ZBTB7A, ABCA5, DNAJA1, FBXL8, EPB41L2, DGKD, SHFL, CASKIN2, ARFGAP1, SLC19A2, MARCKSL1, SOD3, HTRA3, MYD88, RGL2, CTH, SFRP1, FBL, PLCB4, GSTO1, GPC1, PRPF3, N4BP2L1, ALDH2, AK4, SNRPN, FUCA1, RPL10, HSD17B14, PLD1, MT-CYB, LSMEM1, TPR, ARRDC3, FBXO17, LATS2, TRPM4, PGS1, MAST4, UCK2, CSNK1G2, GBP4, ZNF544, ARID5A, CTSO, RGS10, CCDC28A, KDM4A, SMG5, ENAH, NR1H2, LTBP4, DYNC1H1, WSB1, ZBTB21, CTIF, CDV3, RPS14, FANK1, INTS6, HMGB1, PAWR, MAD2L1, RARRES1, ETFB, TMEM231, PEA15, LYSMD3, APP, TBCA, ARHGAP10, GNG2, HSPB8, PTPN23, ANAPC4, ABL2, PER1, ZNF436, ADD3, MTERF4, TOR1AIP1, PAK1, PHACTR1, TTBK2, FAM107B, SSBP2, SPARCL1, PLXNA3, EVA1A, MACF1, RBL2, CAMK1D, CHLSN, MRPS26, EDC3, ZNF592, SPOPL, POM121, ZNF525, TACC2, ZBTB14, SLC35E3, FHL1, LAP3, AGTPBP1, RPS26, CPT1C, FOXC1, FRMD4A, SPATS2L, MAP1S, ATP6V0A1, DRC9, GIPC1, KCNK6, PSMB8, ARMC1, VPS11, EDN1, PLXNB1, HIVEP2, CDC42EP4, ZBTB49, ELMO2, PTPN4, ERO1B, DHX33, NKG7, CCDC170, DYRK2, VDR, FNBP1L, JUNB, NUSAP1, ZNF184, MEIS2, SAXO6, CEP350, SSC5D, CHMP1B, PIM3, NRDE2, C21orf58, DUSP8, SPEF2, LMF2, RPL24, ZEB1, COL18A1, EPB41, RBM5, PRRX1, RBM38, KLF7, DEGS1, HPCAL1, SLC16A7, CCND3, EPB41L4A, NAA40, UBE2V1, POLR2A, WDR82, PRRT2, HERC6, PODXL, PNPO, BTBD3, DOCK9, FBXO32, SUPT16H, UQCC5, GPR65, PRRG1, PLEKHM2, MOSPD1, HIPK3, SLC4A7, BTBD19, ZSCAN18, EPHX1, TNFSF13B, MICU3, ISYNA1, TFRC, MAP3K12, SRGAP2B, MT-ND1, PPP1R12A, LRP1, MAP2K1, KIF9, A2M, PIGZ, MORN3, HAPLN3, FOSB, GAA, XRN1, RASSF2, FAM53C, ZMYND8, NDST1, ALAS1, ITM2C, NDUFS2, RPS17, ZNF599, NACC2, FAU, TBC1D9B, CDC42EP2, MACO1, SFRP4, ANXA3, AP4B1, BAZ2B, SRRM2, HSPA1A, CST3, CA5B, TPPP3, TMEM158, CEMIP2, ELF1, ALKBH6, MTF2, SLC39A6, EGR3, RASSF1, HAUS7, TRMT2A, CCDC80, ARHGAP21, GEM, SDC3, PDPN, HS6ST1, PCBP2, SLC37A1, STXBP5, BLTP3A, BDH2, NCOA4, NLRP1, POLR2J3, NFIB, RBPJ, RYBP, UACA, DXO, MNS1, DENND1A, PAXIP1, PNPLA8, NOP58, GBP2, CLEC2B, RPS12, RBM28, TMBIM4, CTDP1, RPS16, BTG1, SKIL, ANG, SOCS2, LRIG1, GTPBP6, PTPDC1, AKAP10, DENND5A, TNFRSF1B, TET2, TSPAN13, MYL9, USP22, CLU, POLE, TNFAIP1, RASGEF1B, DUSP1, TPM4, BCAM, MORF4L2, MYC, MPHOSPH9, RAB38, CLK1, SLC25A23, TTC39C, WWTR1, ID2, DSG2, ZEB2, BBC3, DMTF1, PLCD3, LEPROTL1, PICALM, RNF214, RAD9A, UBXN11, BRAF, HSPD1, ERF, MORC3, IL4R, PELI2, ADGRE5, STIM2, PPP1R13L, ATF7IP, APOBEC3G, BLTP1, RAD51D, PDGFA, CERCAM, PRDM2, LTC4S, MRPL57, SEC63, DNAJA4, SIGMAR1, HIC1, ELP5, ATP10A, ATP11B, SOCS3, LTA4H, IGFBP2, CXXC5, H2BC21, NPDC1, PLCL2, VMP1, B3GNT7, PRNP, NDN, ERAP2, DRC11, CETN2, CCDC50, RNF24, ZNF230, ATG4C, GNS, TPST2, WDR7, FAM53B, RASSF5, KLF16, DSE, ATAD2B, PJA2, RSRP1, JAK3, C21orf91, ZNF143, ARAP2, LGALS3, ARL5B, AKT3, FBN1, RSAD2, GPBP1, SMOC2, KIDINS220, CD276, CYBRD1, PDCD4, FBXO46, AHCYL1, ZNF34, PRC1, ITGA6, RHOG, GFOD1, CENPN, EEIG2, LAYN, MX1, RFTN1, RBX1, TUBB2A, ARHGAP31, ORAI3, CNOT6L, SUN2, PHKB, SERPINB9, SPTBN1, ERRFI1, KLHDC8B, HAPSTR1, TSC22D2, PTGER2, SAFB, MYEF2, TRA2A, TPCN1, INPPL1, RFNG, EPS8L2, ASH1L, PPM1D, TNS1, TRMT61B, RNF130, PRRG4, GIMAP7, SLC15A4, MRGPRF, FN3K, DDX24, CMSS1, LARP6, ARHGAP44, RPL32, SORT1, NAP1L4, SQSTM1, RUVBL2, PCNX1, NCAPD3, RECQL, KMT2E, LIX1L, ATP8B2, GLIS2, RPP21, BKGD, SPART, MSRB3, FAM171A1, NUCB2, CPLX1, RNF103, MAF, THBS2, YY1, CHCHD7, COX7C, PYCARD, C2CD5, ARL4A, SOS2, APBA2, LGALS9, GADD45B, CLDN1, ZNF844, MTHFR, ITPKC, SMYD4, TSHZ1, VMA12, LDLR, PTGFRN, USP54, DNM1L, RPS11, FOSL2, PASK, F8, ELL2, PRR5L, ATF7IP2, ALDH1A1, C1QTNF6, SERINC1, ITFG2, ICA1L, EPHA2, HSPG2, GAB3, CREM, SELENOM, ALYREF, LMCD1, ZNF383, PTTG1, RPS23, PKIG, SKAP2, WTAP, UBE2B, GART, SPP1, ANPEP, MFSD2A, PRRC2B, HSPA13, SIPA1L2, MXD4, BAG3, CD7, APOL3, ANKDD1A, HSP90AA1, CREBRF, CDC14A, PPP3CC, PDGFD, TTLL4, TCF4, RNF19A, VEGFB, PPP1R12C, CEBPD, RPS6KA3, RPL8, ORMDL3, CLHC1, APOC1, MATCAP1, USP11, AUTS2, MDK, LIMA1, PTPRF, NCKAP5L, F11R, ATXN7, RSBN1, SAMD4B, CLDN7, THBD, PDPR, MMP23B, ALDH9A1, COG5, IER2, SCG5, ADA, IER5, PRPSAP2, FBLN5, SDCCAG8, DSTN, MYADM, RBMX, FXYD1, ZBTB24, MLPH, NEU1, RUNX3, TNF, CNN1, GDI2, COX7A1, RACK1, PPP1R15B, TCF7L1, NFKBIZ, PER2, NT5C2, RPL23, PPIF, CFAP20, ACSM3, BAZ1B, MIDN, RPE, H1-2, FAM174B, F3, EIF3B, SLC29A1, TMEM259, UBR1, MPZL3, NFKBID, ADAMTS4, NR4A2, DCBLD1, VAMP5, ITPR3, LTBP1, NEDD9, SYNE2, EPRS1, PALMD, ARIH1, APOLD1, ACSL1, PHLDB1, SPRED1, IRGQ, LRIG3, NUP107, AFG2A, CFB, TSGA10, NID1, SPTAN1, SNRNP40, SENP7, KMT2B, RPL37, MDM2, INSIG1, GLB1L, URI1, NUAK1, TAF5, PLEKHA5, ZNF124, SIK3, BBS2, DMXL2, PLAUR, SMYD3, PTPN7, SETBP1, RBM33, RGCC, CSAD, VCL, MLLT10, NFIA, STMN1, TMEM263, TSC22D1, HLA-E, LAMA5, NEO1, MAFB, S1PR3, RSF1, RORA, RAB11FIP1, TAGLN, TEAD3, N4BP2L2, SMURF2, CORO1B, HECTD1, BHLHE40, KAT2B, TMT1A, ST13, ELAPOR2, IDI1, ZNF845, GARRE1, YTHDC2, AGRN, PCSK7, ING1, SECISBP2, CHST12, GNAI3, RIC3, ARMCX1, RNF146, SNIP1, EMX2, CCDC121, PFKP, IER5L, SLC6A6, TBC1D4, DDAH2, MUC1, RHOB, PPM1F, DCAF16, KIF13B, TMEM80, COQ6, NDRG2, CTSC, PHYHD1, TGFBR2, FTH1, NRP2, EMD, PTPN9, NR1D2, LYL1, ELL, GGA2, H2BC15, THAP3, RASSF7, OXNAD1, HYI, UBE3A, DYNLT2B, MRPL39, HIGD2A, IRF1, SCAF11, PIM1, IGFBP6, LRRC8C, SH3KBP1, SOX4, ID4, FOSL1, ADCY7, RPL29, IFI44L, PLAT, STT3A, SLC40A1, SFXN4, ANKRD65, TLK1, MYO1C, UBR2, HSPA1B, ANKRD11, STK17B, NDUFB7, CST7, ZNF516, PPP1R11, VASN, TJP2, CSNK2A2, TSR2, AKTIP, RB1, RFFL, TLE5, TRMO, RARA, GCA, HMGN5, MEF2D, ASAP1, PHACTR2, HSP90B1, JUND, H2BC11, UBB, NET1, CYFIP1, ALKBH4, WDR11, MORN4, DENND4A, SLC25A25, RAMP1, ZC3HAV1, SEMA4C, HMGN2, RGS12, POLK, FNDC3A, PTP4A3, BTG3, FAM117A, LRATD1, ZZZ3, EMP1, ZHX1, DAB2, EPS8L1, LAPTM4A, NCAPD2, CLDN4, RPS18, OTULINL, PTCD1, BACH1, LUZP1, RRBP1, ICA1, RPL28, ICAM1, CRTAP, ZNF518A, ECHDC3, CIMAP1B, TNRC6B, PRPS2, ZFP36, PLSCR4, TUT4, ICAM2, SYTL3, FAM20C, TNFAIP3, TGIF1, GATAD1, LTB, TIPARP, FNDC3B, CDH11, NUP214, IER3, MYL12A, ARL4C, YKT6, GOLGB1, DFFA, TUBG1, MZT2B, NKTR, S100A13, MAGIX, GBGT1, OGA, CCNT1, BGN, AHDC1, ZNF253, PGM2L1, JMJD1C, BEND7, ADAP1, CHMP5, IFRD1, LAMB2, SUMF2, EML4, PCNP, IMPA2, DCLRE1C, RGS16, OTULIN, HLA-DMB, ABHD2, ARPC5, GRN, ACVRL1, ADAR, CPEB2, PCNA, PNISR, CRY2, ZNF22, TBL3, CARF, CDK17, E2F3, PCBP1, CD248, GAK, GIMAP4, EEF1G, PANK3, GPS2, RACGAP1, RPLP0, MYO9B, DRAM1, SPCS3, PRMT1, HDAC5, PIP4K2B, APOBEC3C, LGALS8, CLDND1, KBTBD6, NAA25, JOSD1, COL4A2, CHMP4A, MCC, SPSB1, KIAA1671, HBP1, PALM, TRIB3, TPRG1, UBR5, WTIP, ACAP1, GRAMD1B, SP110, CEP57, IKZF2, SUGP2, ENTPD1, BNIP3L, EIF4A2, TSC22D4, PLEKHA4, TIAM1, CRYZ, VCAN, CRIP2, NFIL3, LGALSL, PPFIBP2, SERP2, GYPC, PRKACB, DCPH1, KIAA0586, PAPSS2, PLCD1, DNAAF9, ARHGAP23, YPEL2, RNF217, CCNH, NFATC2, GLMP, IGFBP5, SRF, LPIN1, CAMTA1, TEAD4, UBE2R2, KMT2A, SETD7, LAG3, FKBP1A, ZWILCH, RAB11FIP4, PTGIS, SNN, COPS9, SSH1, WDR54, MPI, UQCRB, THRA, LRRC58, CCDC146, CEP120, PIK3CA, CHD2, PTK7, EPSTI1, CDKN1C, AKAP17A, ARID4A, CDC42EP3, AKAP11, ADAMTS1, RBM26, POLM, ITGA3, NR2F6, KLF6, IGFBP4, NSMCE3, ANKRD28, TYRO3, EXO5, PPWD1, CDK1, TIMELESS, ATF2, TMEM220, MTSS1, SLC7A2, CEPT1, NUCKS1, RANBP10, ZNF331, MPZL1, PPP2CB, CHD1, ZW10, SP100, SHISA4, CCT6A, RASIP1, CREB5, BOP1, FXYD3, AAK1, TRAF4, C1RL, FAM89A, PIERCE1, CSRP1, PCGF2, GLCCI1, H2BC12, TENT2, DCAF6, ATP5F1D, FZD7, MRPS6, AASDHPPT, FLI1, BCL2L1, LPAR2, CD83, IL32, WDR18, NFKB1, RPL31, RGS1, HECA, SGMS1, S100A4, BRD2, LSM5, TCF7, BBS4, HLX, PEX3, GABARAPL1, DUSP4, CNKSR3, MLKL, RALGDS, CASZ1, CNNM3, ZC3H7A, C1QA, CCL4, PER3, CHM, PPP2R5A, SMCHD1, OFD1, MAGI1, TMC8, PPP2R5C, CANX, KRT18, KLF10, HERC1, NMNAT1, CEP78, GSN, MAP4K3, MFGE8, GSTM2, BMP2K, MT-ND5, DDX21, ATP13A3, TENT5C, DUSP10, CDKN1A, NBPF14, ATM, SLC44A1, MAP1B, THAP2, LASP1, TANK, WDR48, ALG13, SMU1, NR4A3, PDLIM1, CHD9, SLFN5, PTGER4, GPR183, SAMD1, PTRHD1, KRT19, TK1, SRPX, PIK3R1, PCYOX1, TINAGL1, NSL1, TCEAL9, USP39, CALM3, BCL3, TRIM27, FAM177A1, NUP58, H2AC20, MEPCE, C12orf76, RPL38, ITM2B, MGRN1, HDAC7, RPL34, SNX6, BMERB1, DHX30, SATB1, NUDC, SLC38A2, PSAP, SLC2A3, ARRB1, UNC119B, CD69, AKNA, WEE1, LARP1, RUFY2, NCS1, CHST11, SMAD3, SLC7A5, NR2F2, FAM229A, DOCK10, ANKRD36C, KCNK15, TPD52, ABCA1, GMFG, NAIP, STAT3, HIP1, RRM2B, ZNF33A, PPM1K, SLC25A44, IFI35, FAM229B, RPL26, PRKCD, RCAN3, ZHX3, RHOH, B9D1, CD47, VPS13C, RGL1, GIMAP2, NASP, DAG1, CD302, TCTN1, NEXN, GNG11, PLEKHA2, HELZ2, EPCAM, CDKN2A, C2, KCTD10, DDX6, SPINT1, HEG1, SASH1, CSGALNACT2, C11orf96, TDRD3, AR, CD59, SIPA1L1, VPS45, POR, RASGRP2, PXN, FAM168B, KLF9, ZNF208, VPS37B, IGF2BP2, TRIM2, CHCHD6, PRMT2, ADK, BPTF, YPEL1, DZIP3, ASAP2, RAP2C, TSC22D3, LRRC8D, YTHDC1, CENPF, SSPN, OBSCN, TFB2M, OSBPL8, TRIOBP, NCK2, WWC3, ARID5B, CNTRL, MMP2, ZCCHC24, LCOR, ODF2L, PLCB3, CXCR4, COL1A2, HMGN1, STING1, MAP3K5, SUSD3, MYO10, OAS1, PRDX2, CAPS, MOB1B, TOMM40, TRIM39, CCNL1, ENC1, LEF1, DDX3X, PLAC9, PMP22, NACA, HECTD2, PRRT3, TNFSF14, SLA, MICOS10, DDX23, PLAAT4, VASP, CSDE1, JUN, HPS4, LDHB, GSDMD, MBP, SMOX, TMPO, PTGS2, CD320, CENPC, SBNO2, HEATR3, RPL30, FAM89B, WWP2, DNAJC27, CARD8, MAFF, TNFRSF25, NOL7, RGS2, GMPR, AGPAT5, PITPNM1, TLE4, EGR1, F2R, CBX7, TMOD2, SAMD4A, DGKA, NCAPG2, ATP9A, TADA2B, RHOT1, UBL3, NEURL1B, TNFRSF10B, IL7R, PARP3, RAB29, IFI44, DMKN, CDKN3, FNIP1, NFE2L2, PLEKHH2, FAM43A, PIGN, MYH10, DIXDC1, DNAJC2, LDLRAP1, BHLHE41, NEDD4L, ABHD14A, RGMA, ZFP36L1, PDK4, CADM1, DAPK1, FRY, ALKBH2, FOXJ3, FAM162A, ADD1, ASPHD1, RPL17, RALGPS2, DGKZ, CERT1, DNAJB1, TOMM7, ADAM15, POC5, TPT1, LIMS2, AGL, TACC1, RALGAPA1, SIRPA, NUFIP2, ZBTB46, ERVK3-1, UBE2C, MAPRE3, SH2D2A, PRDX4, CDC42SE2, PIK3C2A, FANCM, DPAGT1, EVA1C, SHMT1, INAFM1, EP300, GPCPD1, TRIM4, TIMP3, COL5A2, CA11, TRADD, USF2, ARHGEF12, LY6E, ZCCHC3, DNMBP, JAK1, GABBR1, MAPK8, HNRNPA2B1, USP13, RCAN1, SFI1, SGK1, TSPAN4, DCP2, NR4A1, NINJ1, PLEKHG3, SPECC1, RBM6, CHORDC1, ARHGEF11, MPHOSPH10, PITPNC1, HEXIM1, ZC2HC1A, MOB3B, HELZ, GIMAP1, SPOP, PPP1R15A, CBX1, PDE8A, RBP1, ATP8B1, AXIN2, AP2A2, FZR1, LCP2, TRIM73, MAT2A, FEM1A, IGBP1, FOXO3, TRANK1, QSER1, ATP9B, BOD1L1, MT-ATP8, RDH10, RPL35A, LAPTM4B, NAV1, PHF1, LEPR, PDGFRB, ZNF217, HSPB6, RBM39, CYB5D1, LDB2, SRRM1, EPHX2, STAT5A, RAP2B, GAB2, HOMER1, CDC40, HSD17B8, KDM6B, UAP1, ZNF738, RBM47, RYK, MARCKS, SYTL1

Column: 41598_2025_22937_MOESM2_ESM.xlsx-Table_S17-Unnamed_4
Genes (132): CERS2, PSMD12, ZNF568, SETDB1, MYLK, ZNF616, ZNF26, ZNF519, RFX1, SNAI2, RUNX1, IKZF1, ZNF569, E2F6, ZNF76, ELF3, ZBTB7B, ETV7, ZNF814, SOX12, ARID3A, NR1H3, FOXO3, XBP1, SNAI1, KLF13, THAP1, IRF7, GABPA, PRDM1, NR1D1, GMEB2, FOXP1, RELB, HIVEP3, TEF, BRF1, BACH1, RUNX2, TFEB, NFE2L3, HOXB2, MXI1, KLF11, MESP1, GATA3, EGR2, TEAD2, HINFP, STAT2, NR1H2, YY1, HOXB4, TEAD1, TP53, ZNF768, STAT1, SIRT6, ZBTB7A, USF2, MSC, NFATC4, TFDP1, ZNF444, ZNF143, ELF4, GTF3C2, RAD21, NFKB2, NR2F6, HOXB7, LEF1, MXD3, ATF4, RARG, ATF6, PLAGL2, MAFB, BATF3, HSF1, ETV5, BHLHE41, FOXP4, TBP, YBX1, KLF12, MXD4, ELK3, TEAD4, IRF3, HLX, ATF6B, DEAF1, NFYA, UBB, RXRA, ESRRA, CREB3L2, MLX, CREB3, POLE3, CREBL2, TCF3, HMGB3, ZSCAN2, ZNF219, HIF1A, E2F3, BACH2, ZBTB14, CEBPG, PKNOX1, USF1, POLR2A, MAZ, SIX5, NFYC, MAF, ZNF585A, ELK1, RBBP5, SOX17, ZNF232, BRF2, ZNF182, HDAC2, TF, MIOS, SREBF1, ATF5, RELA, FOXO4
